Gene lists read by software from the paper's tables and supplementary files (Rummagene). Names were converted to human gene symbols, whatever the organism studied; row order is not kept.

Genes (20): LCP2, NCK1, RIT2, INPP5D, SRC, SH3BP2, CRK, SYK, SHC1, FRK, SHB, RASA1, SH2D5, DAPP1, GRB7, CSK, SUPT6H, CBL, CISH, SOAT1
Column: ijms-23-15944.pdf-0-Family

Paper: PMC9783222
